Gene lists read by software from the paper's tables and supplementary files (Rummagene). Names were converted to human gene symbols, whatever the organism studied; row order is not kept.

Genes (182): ALG10B ARID1A ARID1B BCL2 BCL2L1 BCL2L10 BCL2L2 BRIX1 CCNB3 CCT3 CCT4 CCT8 CD33 CDC5L CHEK1 CHEK2 CHMP2A CLTC COPA COPS2 COPS4 COPZ1 CYP1A2 DDX18 DYNC1I2 EFTUD2 EIF3C EIF3D EIF3G EIF3I ERCC6L FLT3LG FOXA2 GNL3 GOLGA8M HDAC1 HDAC2 HNRNPK HNRNPM HSPA9 INTS9 KARS1 LIAS LSM3 LSM5 LSM6 MCL1 MDM4 MRPS31 MS4A13 MTOR NACA NAPG NEDD8 NUDT21 NUF2 NUP205 OR11A1 OR12D2 OR13A1 OR1G1 OR2C3 OR2H2 OR2M4 OR4D1 OR4F15 OR4F6 OR4K14 OR4K5 OR52I1 OR5K4 OR6C4 OR6C70 OR7C2 OR7G3 OR9K2 PARP1 PARP2 PELP1 PFDN2 PGLYRP4 PHB1 PHB2 POLA1 POLR1C POLR2A PRPF18 PRPF3 PRPF38A PSMA1 PSMA2 PSMA3 PSMA6 PSMB3 PSMC2 PTGDR2 RILPL2 RPA2 RPL10 RPL11 RPL12 RPL13A RPL17 RPL18 RPL19 RPL23 RPL23A RPL24 RPL26 RPL3 RPL30 RPL31 RPL34 RPL35A RPL37 RPL38 RPL4 RPL5 RPL6 RPL7 RPL9 RPLP0 RPS11 RPS14 RPS15A RPS17 RPS18 RPS20 RPS26 RPS27 RPS27A RPS28 RPS29 RPS3A RPS4X RPS5 RPS6 RPS7 RPS8 RPS9 RPSA RRM1 RUVBL1 RUVBL2 SDAD1 SEM1 SF3A2 SF3B1 SF3B3 SF3B5 SMC2 SNRNP200 SNRNP27 SNRPD2 SNRPE SNU13 SRCAP SRFBP1 SRSF3 STAG1 STAG2 SUPT5H SUPT6H TEKT2 TEX11 TFIP11 TIMM10 TUBA1B TUBA1C UBA1 UBB UBC USP17L4 VPS28 WDR12 WEE1 WSB2 XAB2 XPO1 ZAN ZC3H13 ZNF207
Column: 41467_2026_69090_MOESM3_ESM.xlsx-Beta_Scores-Gene

Paper: PMC13004945
